Paper: PMC4045565
Source: Rummagene, which extracts columns of genes from supplementary tables. Genes are given as human symbols even where the study used another organism, and not in the table's order.

Column: ISRN.NEUROSCIENCE2013-152567.nxml--Unnamed_0
Caption: (and therefore the percent of colocalized neurons) depended upon which neurotransmitter receptor was immunolabeled (**Table 2**)  Percent colocalization of neurotransmitter receptor subunits with Fos-positive neurons. Percentages for each neurotransmitter receptor were determined by dividing the number of colocalized Fos-positive neurons by the total number of Fos-positive neurons present within each locationAMPAGluA1GluA2/3GluA4KainateGluK1/2/3GluK4GluK5NMDAGluN1GluN2AGluN2BGluN2CGluN2DGluN3BSubstance PNK1
Genes (10): GRIA1 GRIA4 GRIK4 GRIK5 GRIN1 GRIN2A GRIN2B GRIN2C GRIN2D GRIN3B
